Source: Rummagene, which extracts columns of genes from supplementary tables. Genes are given as human symbols even where the study used another organism, and not in the table's order.

Genes (140): ADAM22 ADAMTS1 ADGRF5 ADRB2 ANKRD22 ANKRD37 AOC2 AR ARC AREG ARL14 ARL4D ATF3 ATP4B BCL6B BEST2 BNIPL C2CD4B CABCOCO1 CAPN3 CES2 CGNL1 CHAC1 CLEC12B CRIP3 CSF2 CTHRC1 CTSW CXCL2 CXCL8 CXCR4 CYP27B1 DDIT3 DDIT4 DLL4 DLX1 DUSP1 DUSP4 DUSP5 DUSP6 EGR3 ENC1 ERRFI1 F3 FAM78A FBXO48 FGF19 FGF21 FITM1 FOSB FOSL1 FRAT2 FYB1 GABBR2 GADD45A GBX2 GDF15 GPNMB GRXCR2 GSX1 HBEGF HES1 HMCN1 HMOX1 HORMAD1 HOXC12 HSPA6 HTR1D IKZF4 IL1B INHBE ISL1 KCNJ12 KCNJ14 KCNJ2 KL KLF4 KLK9 KRT31 KRT6C LMOD1 LRATD1 LRRC2 LSMEM2 MAFB MAGEE2 MCF2L MESP2 MFAP3L MMP1 MPO MYC NABP1 NGF NLRP5 NOCT NPPB NR4A3 NRARP OSGIN1 OVGP1 PHLDA2 PLK2 PLK3 PPP1R14C PPP1R15A PTGER4 PTGS2 PTHLH PTPRU RAB39B RASD1 RGS2 RILP RINL S1PR1 SELP SERPINB13 SESN2 SIM1 SLC5A11 SLC7A10 SLC7A11 SLCO4A1 SNAI2 SPATA16 SPRY2 SRXN1 TAGAP TAMALIN TCIM TMEM255B TNFSF18 TNNT3 TRIB2 TRIB3 TXNRD1 VSTM1 WDR74 ZFAND2A
Column: Data_Sheet_1.xlsx-Table_S2-Unnamed_1
Caption: libraries were created, with six samples called P1_1, P1_2, P1_3, P150_1, P150_2, and P150_3. **Supplementary Table 1**  Click here for additional data file

Genes (20): BNIPL CHAC1 CXCL8 CYP27B1 DDIT3 DUSP1 DUSP6 GADD45A GDF15 HMOX1 INHBE KLF4 MYC OSGIN1 PPP1R15A PTGS2 SPRY2 SRXN1 TCIM TRIB3
Column: fmicb-13-925209.nxml--Gene_names
Caption: the molecular function being the most significantly enriched GO terms (Figure 3A and Supplementary **Table 3**)  Mostly upregulated enriched 20 DEGs in M. bovis P150 infected BoMac compared to P1 strainTCIMHMOX1CHOPBNIPLPPP1R15AINHBEGDF15MYCDUSP1DUSP6GADD45AOSGIN1TRIB3CHAC1CXCL8KLF4SPRY2CYP27B1SRXN1PTGS2

Paper: PMC9381834
